Paper: PMC6625407
Gene lists read by software from the paper's tables and supplementary files (Rummagene). Names were converted to human gene symbols, whatever the organism studied; row order is not kept.

Column: mmr-20-02-1241.nxml--Gene
Caption: The sequences of the gene-specific and GAPDH primers used for qPCR are presented in **Table I**  Primer sequences for reverse transcription-quantitative PCRGAPDHTNF-αiNOSCD80CD86CD163CD206IL-10
Genes (6): CD163, CD80, CD86, GAPDH, IL10, MRC1
